Source: Rummagene, which extracts columns of genes from supplementary tables. Genes are given as human symbols even where the study used another organism, and not in the table's order.

Genes (1987): BLOC1S2, NDUFV2, FANCG, CROT, WARS2, HTATIP2, SARDH, TK2, SLC19A3, HIBCH, ATP23, SPATA20, GLRX5, MCRIP2, ESR2, GDAP1, GABARAPL2, COX19, BCL2L13, PUSL1, LTAP1, MFN1, MTM1, MPC1L, MTRES1, YARS2, DDX1, ACAD9, PDSS2, FEN1, HYKK, BSG, FHIT, NR4A1, GFM1, TRAP1, RDH13, GTPBP8, PGS1, AKR7A2, C11orf65, RPIA, UNG, FOXRED1, MIGA1, UQCR11, CKMT1B, VDAC3, MRPL11, NCOR1, NDUFA7, CNR1, TSFM, DHRS1, AZIN2, FAHD1, PET100, CREBZF, PTRH2, AIM2, ECI1, SHARPIN, SPRYD4, COX15, UBIAD1, CYB5R1, NMNAT3, MAP1LC3C, WIPI2, AFG3L2, CASP1, FDX1, PABPC5, MRPS18C, CYB5B, ABHD5, HUWE1, POLQ, YWHAZ, CRAT, SERHL2, CDC25C, AGPAT5, ADCY10, TTN, MRPS35, ACOD1, NUDT6, GLYATL3, METTL5, DECR1, DCTPP1, MTERF1, WDR35, ATP5ME, PNPLA8, KRAS, CHPT1, HPS4, FDPS, NDUFA8, TXNRD1, PFDN4, POLG, SSBP1, KARS1, FOXK2, BNIP3, PICK1, PRKACA, PCF11, VCP, MAP2K2, HSPA1A, TMEM126A, CMPK2, GPER1, MTIF2, STARD7, TIMM23, MICU3, PMAIP1, STARD3, BCKDK, NDUFA11, SLC25A43, SLC25A18, SUGCT, GLDC, MRPS18A, PGRMC1, SLC25A46, ABL1, MRM3, ABCB6, KLK6, MTFP1, IDH2, MAPK1, RAC2, CCNB1, CPT1C, FIBP, TIMM21, QDPR, HK2, TMEM126B, SIRT2, PRODH, MRPS24, PTCD3, VPS13D, SLC2A4, PERP, BCL2L11, ANKRD37, INF2, CDK5RAP1, TPPP, HSP90AB1, STK11, ATPSCKMT, PDHX, CHCHD2, IRGM, PARL, PCCB, NNT, MXD1, PIN4, FYN, BNIP3L, GSTP1, NACC2, PMPCA, GCK, SOX4, D2HGDH, ECHDC1, THNSL1, COX8C, SLC25A20, TNFRSF1A, DTYMK, TRUB2, OCIAD2, PPP3R1, MT-ND4L, KGD4, NME6, ELAC2, MAPT, HIGD2A, KLC2, VDAC2, SRI, GLRX2, PYCR2, PDSS1, TOMM6, NR3C1, PPP2CB, IDH3A, AURKAIP1, USP36, PET117, TST, GOLPH3, MRPS33, DNAJC11, ULK1, AKR1B10, ATF2, ALDH1L1, NME2, SLC8B1, MRPL58, PDHA1, MRPL52, DLST, COX10, AGTR2, DDHD1, TRUB1, YWHAE, ATP5MJ, LYRM1, BPHL, HAO2, FMC1, TFAP2C, HMGCS2, IDH3G, PSEN1, HEMK1, BCL2, COX5B, LIPT2, PLAUR, SLC25A15, ABHD11, TIMM9, SPNS1, TCAIM, TNRC18, RAF1, GATC, UBA52, HMGCL, MRPL50, SIRT1, ARMS2, NOCT, YJEFN3, TSPO, SND1, ABCE1, ALOX12, SLC44A1, RNASEH1, NDUFB2, CAMKMT, PTGES2, DDHD2, CLPB, TP53BP2, RAB40AL, ACAT1, TIMM8A, CRY1, MTRF1, ZMIZ2, ERAL1, MT-ATP6, MRPS26, SH3BP5, MAPK11, MRPL12, ASB9, ISOC2, RXRA, CNP, PLIN5, MTFR1L, GNPAT, MRPL51, ISCA2, ATP2A1, TRAF3IP3, TSTD3P, CYB5R3, ACSM3, NIPSNAP1, MAP1LC3B2, DUS2, COX20, NDFIP2, TERT, DLD, AKT3, HS1BP3, TYMP, MYO19, CAT, TOMM22, SHMT2, ATP5F1A, PNPO, CCK, COQ9, MTERF4, TMEM14C, NAPG, PARG, MRPL28, BAP1, PC, HAUS3, ATPAF2, TUSC3, SACS, NDUFA9, CBR3, RMND1, NDUFB7, ALB, GPX4, MTCH2, PLA2G4C, GPAT2, ACAD8, ATG7, MTFR1, SDHB, PRKN, ACACB, KMO, PXMP4, ATP5F1D, GOT1, PUS1, ATP7B, SLC25A41, PTRH1, TTC19, CHCHD6, NDUFS8, GADD45GIP1, ECHDC3, ARMCX6, ADH5, MRPL44, COX14, NDUFA10, PDCD5, ERCC6L2, GPAM, PLA2G4A, FBXW7, ADCK2, THEM4, IBA57, RSAD1, OAS1, CYB5A, G0S2, GPX1, CTTN, PMPCB, CARM1, MPV17L, NDUFS4, AARS1, CREBBP, MTERF2, CPT2, LDHD, ANK2, FLAD1, METTL8, SLC25A2, NUDT9, SLC27A1, UBE2L3, TRIM39, TMEM14B, AGBL4, TRMT1, IGF1, YBEY, NCOA1, CCL27, PREPL, SLC25A12, GZMB, TFB2M, MTARC1, GLS, LETM2, EARS2, ATP5MF-PTCD1, MRPL10, CRTC1, PRELID3B, ATG12, FZD9, ETFDH, PECR, TBK1, DYNLT1, ANXA1, NDUFA2, CEP89, ANGEL2, MRPS6, AVP, NFKB1, H6PD, ISCU, PANK2, HSD3B1, SLC44A2, PPARA, MRPL38, CGAS, RAD51, PPP3CC, TARS2, ECHS1, TIMM29, NDUFS2, TICAM1, PLEKHN1, DCPS, ECH1, MTIF3, C15orf62, MRPL17, SDHAF1, OXR1, ACSL5, SDHAF4, CHCHD5, SPATA7, GUK1, DMGDH, ADCK5, MISO1, GFER, CCDC127, HELZ2, MX1, MTERF3, E2F1, APEX2, MSRB3, SOX10, YWHAQ, SLC30A9, BOLA1, C19orf12, MTFMT, VDAC1, CISD3, NDUFA13, MRPL41, IRF7, ALDH18A1, ELAVL1, SUCLA2, SPIRE1, CASP8, UBC, SH3GLB1, ATP5F1E, CBR4, AKR1B15, MRPS14, IFIH1, GCSH, TIGAR, MIMS2, MAPK14, HCLS1, FASTKD1, PARK7, PDK4, PNPLA4, FBXL4, RCC1L, DHX32, SLC25A29, SAMM50, SLC25A53, ACLY, MRPL18, HMGA1, DDX28, NDUFB5, ATP5PB, COX7B, HINT3, CARD19, BCO2, IVD, TOP1MT, LONP1, NUDT19, FASTKD3, NDUFV1, NT5M, PM20D1, ADAP2, BDH1, ME2, NOS1AP, MT-ND4, HMGN5, PPM1B, MRPL42, PPOX, COX7B2, PAM16, BAG3, NEFL, ALAS2, POLDIP2, MGME1, RHBDD1, NDUFC1, ISCA1, ACSM2B, SLC25A36, AMBRA1, SDR39U1, DHTKD1, GOT2, SQOR, SNCA, CYBA, KDR, MRPL21, ABHD4, RPS6KA6, RTN4IP1, PTCD1, CCM2, SLC9A1, SIAH3, SLC25A37, SLC25A19, SIRT5, FLCN, HGF, MT-ATP8, MAPK3, AIFM2, MMP1, TRMT10C, IARS2, HTT, UBL5, BCAT2, NOC3L, GUF1, TRIT1, OPA3, PID1, PPP2CA, ACAT2, SLC25A33, TRAF6, MDH2, LYPLAL1, HDHD5, HSPD1, AKAP10, DNM1L, SNAP23, ARL2BP, HCCS, PRKAG3, ADAM28, PEX5, ACSS3, NOS1, STAT2, VHL, RECQL4, CHCHD1, DELE1, BOLA3, COX18, SLC25A45, LARS2, HADHB, HIGD1C, BIK, MIEF1, NUDT13, PI4KB, NOD2, ACSL6, COQ10B, CPT1A, ACOT7, STYXL1, ACSM2A, UBB, EPAS1, CMC2, TDRD7, NSUN2, TGS1, PRXL2A, NCOA6, PEMT, MRPL1, ATP5MC1, NUDT1, MSRA, FAM162A, MTG1, NLRP5, NTSR1, ACSL3, HOGA1, SLC8A1, APOO, PARP1, BNIP1, COL7A1, METTL15, SLC25A1, OAT, MRPL22, ABAT, DNMT1, BAG4, MTHFD2, PLA2G6, NDUFAF4, CMC1, UQCRC1, FXN, RACK1, TIMMDC1, FADS1, BRD8, CDK1, MRPS18B, NOX1, SLC22A5, LRRC59, TMEM70, NOL6, NPEPPS, COX6B1, ABCG2, DIABLO, COASY, STAP1, NCSTN, NME4, LYRM4, DNAJC5, BRINP3, BCKDHB, HARS1, NDUFV3, BCKDHA, ABCG1, SLC3A1, TMEM177, CYP2U1, STARD13, HSD17B10, TMPRSS2, CAPN1, PYROXD2, RAB32, MLLT11, NDUFB10, CYCS, BAD, PLN, COX11, COXFA4, MRPS10, AIFM1, UQCR10, STMP1, STX17, TRMT61B, ERBB4, ATAD3B, UQCRFS1, NUDT2, DARS2, GIMAP8, MCEE, ETFRF1, SLC25A24, HSPA1L, CLPX, ABCB10, HTRA2, NDUFAF2, MRPS15, PIF1, BLID, CIDEB, SMURF1, BCAT1, STOX1, TFDP1, HSCB, DMAC2L, IFI27L1, MSRB2, COX7A2L, TRIAP1, FASTKD4, HIGD2B, ATCAY, UCP3, ATP5PD, NFU1, SPATA18, POLRMT, GATD3, TACO1, SIRT4, UROS, CYP24A1, CYP27C1, PRODH2, SDHC, MARK1, MMP9, MAPK8IP1, ARL6IP5, CLN8, MRPL48, CASQ1, ATP5MF, MRPL57, C2orf69, LAP3, NDUFB6, TIMM44, GLUD1, DCXR, PCTP, BOK, HEATR1, TP73, HIGD1B, CLIC4, NAIF1, TYMS, MRPS21, SLC25A51, REXO2, TSTD1, ECI2, CALM3, PCCA, PINX1, DLAT, PRKAG1, ARGLU1, IQCN, SORD, KAT2A, PLA2G4F, HDHD3, CAV2, NUDT5, FABP1, MUL1, TIMM10B, GK2, CASP7, HSPA5, SMIM20, PRKAG2, MRPL23, GPT2, AIFM3, SDSL, MRPL53, ARID4B, TMEM71, PRSS35, PPIF, PDF, NGB, MFN2, GSTZ1, CASP3, LRRK2, COX5A, NBR1, COA8, TMEM14A, OLFM4, RNF5, SP1, SPTLC2, GATB, CYP1A1, ECHDC2, TMX2, NDUFC2, AK2, MCAT, MRPL2, MTARC2, PRDX4, DAP3, MEF2A, CWC15, DNM1, FARS2, TOMM20L, NDUFAB1, PI4K2A, PNPT1, MECR, ACSL4, DNLZ, SLC25A52, ATG9A, ATG5, MRPS2, PYCARD, NDUFB4, CRTC3, ATG2B, FKBP10, FKBP4, HADHA, MIGA2, AADAT, ARMC1, TOMM7, LYPLA1, STING1, MRPL14, AK4, COMT, TMEM65, AFG1L, CYP27B1, ETFB, RNF41, ALKBH7, RNASEL, CAMKK2, LIAS, WDR26, GHITM, EPHA4, ACADVL, CKMT2, BTD, AQP8, C14orf119, RIPK1, MT-CO2, PPP6C, WDR45, DISC1, ARL2, NIPSNAP3A, ENDOG, LIG1, GSK3A, HSD17B8, CPNE3, USP30, MRPL35, PPA2, MEF2D, C5orf63, ALDH2, MAPK8, ATP5PF, COX6A1, LYN, PLGRKT, CYRIB, ACSM4, SMCP, TMEM11, DHX30, CHCHD3, TRAK1, FLVCR1, NECTIN2, NAXD, MCUB, ACAD11, SLC34A1, GTPBP6, COQ2, ATP13A2, C10orf88, DCK, ARMC10, MRPL47, DEGS1, NOL7, MTO1, LYRM2, GRPEL2, OGG1, ACSS2, PDK1, PCBD2, ACBD6, SMIM8, ATG13, FBXO7, TAMM41, HSDL1, HCFC1, MTRF1L, GABPA, ACOT2, ESRRA, NFS1, TOMM70, RARS2, CFAP91, POU5F1B, NDUFA5, TLE6, GLYAT, PNKP, PPP3CA, MICU2, RIDA, MRPS16, NDUFAF8, HK3, DCAKD, MRPS30, MRPL39, ETFBKMT, NME3, ACE, DNAJC4, COX7C, RPUSD4, FOXO1, RAB3A, GIT1, ATP5MC3, EHHADH, TMEM8B, MRM1, RHOT2, APEX1, AGXT, MRPL13, HIF3A, CA5B, SUOX, CAMK2A, SUPV3L1, ALKBH1, ATP5MK, SFXN3, CCDC90B, LGALS3, SLC25A31, C15orf61, IDI1, SLC9B2, AGK, TRNT1, PRKAA2, SLC25A22, DAOA, OPRD1, ACCS, TCHP, MRPS22, SLC25A30, MACC1, MLYCD, CIAPIN1, PHYH, HIP1R, LDHB, TMEM102, DMAC2, GLUD2, RHOU, PHB1, FDXR, CHPF, COX4I2, HJURP, CKMT1A, MOBP, TRMT2B, TWNK, MAIP1, ASAH2, BCL2A1, KYAT1, CYP27A1, POLG2, TIMM10, HIGD1A, DHODH, MMUT, FH, USP46, TBL1XR1, FAM110B, RMDN2, MRPS34, GSK3B, NDUFA6, HAP1, SLC25A40, SLC25A21, NDUFS3, THRSP, PRMT6, NIPSNAP2, CAMK4, MRPL16, TRAK2, MAOA, P2RY1, CXADR, HIVEP1, MRPL30, DAO, ACADM, NOL3, GSR, MT-ND6, NDUFS7, HIBADH, AKT2, SLIT3, DDIT3, SLC25A27, IDH3B, ACADS, RNF122, LDHAL6B, NMT1, MRPL55, SLC4A5, ABHD10, NSUN4, GLS2, HSD17B4, CRYZ, ACAA2, MOAP1, IFIT2, EXOG, CHKB, MARCHF5, MCCD1, NENF, NOS3, IFI27L2, CLU, TRMU, THOP1, TXN2, NDUFB9, MYCBP, SPAST, ACOT13, ABHD6, DGAT2, ETFA, MTCH1, BCL2L2, DNA2, FGR, HEBP1, RAB5IF, CCR7, OXLD1, TSPOAP1, MT-CYB, ACSL1, BID, GATM, NME1, PLA2G2A, FATE1, PPP2R2B, ZDHHC6, GARS1, CLIC1, RPS3, CTNS, MRPS25, TAT, CPS1, DDX6, OXA1L, MMADHC, COA1, NGDN, RANBP2, ACE2, CMC4, KIF1B, ACAA1, PRKCE, CEBPA, QARS1, AP3B1, HDAC3, AASS, ATAD3C, SCCPDH, DNM2, CAV3, AGMAT, PTS, SFXN2, MRPS7, PNKD, MTRFR, TFAP4, GABARAPL1, CISD1, MED1, ILF3, NIF3L1, SYNJ2BP, PEX11B, GBA1, COA4, ANTKMT, COA6, GK5, MICOS13, ABHD8, MGST3, TDRKH, MAP1LC3A, BCL2L1, ACBD3, SLC11A2, BAX, WDR81, MTHFD1L, PRKCD, SLC25A39, HSPA9, DHFR, TIMM8B, BLOC1S1, PTPN1, CASP4, SRC, SCO1, ATG2A, ENY2, COMTD1, ALDH7A1, FASTK, WDR93, UCP2, AFG2A, ROMO1, ARG1, NMNAT2, MLXIP, FUS, LRPPRC, BCAP31, SPR, MDH1, DHX36, MAFF, HKDC1, CREB3L4, RNF186, AMACR, ATP5MC2, PDP2, REEP1, PRELID3A, DLGAP5, ARMCX2, SAE1, PARS2, DNAJA1, PPRC1, RPS27A, IMMP1L, TIMCC, PIGBOS1, OPA1, COX7A2, NUBPL, VAT1, UQCRB, SYNE2, SLC25A10, SPG7, NAMPT, CREB1, SNAP29, ATG9B, S1PR4, COA7, OGDH, MMAA, GLUL, OSBPL1A, VWA8, MGST1, RBFA, RNF31, ALDH9A1, DGUOK, C8orf82, CCDC51, IMMP2L, MRPL40, TXNRD2, SETD9, HDAC6, OXCT1, MUTYH, TGM2, PSMB4, MCUR1, SARS2, UQCC6, COXFA4L2, URI1, GTF3C4, FAM185A, ACSS1, AGXT2, HAX1, DND1, GRPEL1, GPD2, SREBF2, TOMM34, DMAC1, NDUFB11, HSDL2, HSPE1, IL6, ALDH5A1, PGAM5, ACO1, CPOX, ABCB8, ZBTB6, SFXN1, PDHB, FECH, LRRK1, MRPS11, C6orf136, GLYATL2, ARMCX1, ATP5F1B, PPARGC1B, PERM1, NAXE, YKT6, MRPL46, SARM1, CASP2, MARS2, CISD2, FTMT, FAHD2A, COA3, PRORP, MRPS9, AKAP1, TMEM186, PAK5, VPS11, MTX2, ACOT11, TIMM23B, DNAJC28, PIP5KL1, CYP2D7, RHOT1, NRDC, METTL17, FASTKD2, APOOL, MPV17L2, VPS13C, BHLHA15, SMARCD3, COX4I1, NDUFB3, ACTR10, DDAH2, HPDL, IL1B, ALDH1L2, ACSM1, CASP8AP2, CALM1, SIRT3, NDUFAF5, CRLS1, CIBAR1, ACACA, CTSK, UBE2D3, SDHA, ACOT1, MIEF2, RMDN1, MRPL45, AKAP8, MIX23, BMF, DEPP1, FTH1, OTC, DBI, NAGS, AHCYL1, SLC25A14, ZBED3, ARSB, ARF5, ACP6, FOXO3, MPC2, SECISBP2, FASTKD5, SLC25A28, RDH14, MSTO1, TUSC2, PFDN2, BAK1, COQ8B, ACOT12, RGS2, TH, QRSL1, PDE12, MRPL15, TLR7, ARG2, METAP1D, AMMECR1, TUFM, ALKBH3, GYG1, NDUFA3, FASN, MRPL37, VARS2, BCL2L10, ABCD2, RRM2B, TFB1M, HAGH, PDPR, STOM, YWHAB, MEF2C, SYBU, PRDX2, SLC25A6, LOC102724023, XRCC3, DNAJC30, MAPK12, EP300, RAB29, PAGE4, IAPP, TSC2, GCLM, CTSL, NDUFS1, PPP1CC, COX7A1, ARIH2, STXBP1, GK, CYP11B2, CFAP410, ABCD1, TOMM20, ATAD3A, ACSM5, BRAT1, OPTN, MMP2, CCAR2, VAMP1, CDC37, NFKB2, ASS1, TOMM5, ABLIM3, MRPS28, RAB11FIP5, ACADSB, IDE, HLCS, RNF185, PDPN, UBA1, NDUFC2-KCTD14, ATXN3, RTL10, PITRM1, ATG4D, DIMT1, MPC1, MT-ND3, PXMP2, MACROD1, MCU, ELK3, AKT1, MRPL3, OGDHL, HSD17B12, NDUFAF6, MAP1B, MRPL24, MYH7, FUNDC2, DNM3, DOK7, SLC25A5, IKBKE, OCIAD1, CEND1, MTFR2, CLYBL, FUNDC1, MCCC1, ELK1, MRPL33, SLC25A23, DNAJC19, MIPEP, ERN1, TBL1X, YRDC, SFXN4, RNASET2, CRTC2, TREM2, SDHAF2, PAICS, CSNK2A2, MAP1LC3B, MRPL36, ABCB7, HSPA4, P2RY12, ADORA2A, BBOX1, BAG5, PDK2, ACO2, LACTB, PRDX5, CAPRIN2, ABCD3, GFM2, DHRS4, SELENOO, GPAA1, CYP11A1, RAP1GDS1, SLC25A26, GNRH1, MID1IP1, COX16, MAPK9, TXNIP, WASF1, ZNF217, MRPS31, MAOB, STOML2, NARS2, SLC25A47, THG1L, PPP2R3C, SMDT1, TRIM31, YWHAH, YME1L1, XAF1, MAVS, NDUFA1, COA5, ECSIT, CHD9, SERAC1, QTRT1, COQ10A, SOD1, SP140, SLC25A38, PPARGC1A, ATP7A, SNN, MRPL9, PTPMT1, ALAS1, COQ7, THEM5, ZFYVE1, CLUH, SLC25A3, MYOM2, MARK2, MT-ND1, RMDN3, ABCA9, NTHL1, DDIT4, FZD5, MYH14, PARP9, PHB2, MPST, LIPF, SLC25A34, TMEM135, MICOS10, TRMT5, NDRG4, IRF3, SDHD, VRK2, GTPBP10, MTHFS, UXT, MRS2, XPNPEP3, SHC1, MTPAP, RAB24, CYP2E1, GABPB1, LIPT1, XPC, DGLUCY, SLC35F6, TP63, AUH, CLPP, GRAMD4, ETNPPL, VPS35, PLSCR3, NDUFB1, STAR, HSD3B2, IFI6, GCKR, ZDHHC8, ARRB2, C9orf72, OMA1, UQCC2, PUS10, GTPBP3, MYOC, C1QBP, MRPS17, SPHKAP, GLYATL1, UQCRC2, IDH1, ALDH1B1, NDUFS5, BCLAF3, PKM, ENOSF1, RNF144B, MTLN, PINK1, PSMD10, TIMM17A, VASN, MRPL32, SLC8A3, JTB, MAP1S, DHRS2, NRGN, NIT1, HADH, TIMM13, NDUFS6, ALDH4A1, PRDX3, ATP5MGL, MYL10, MRPL19, MTOR, ACSF3, SLC25A25, MCCC2, MICU1, ATG14, LYRM7, NEU4, KYAT3, NR1D1, NCBP1, SDHAF3, FAM124B, HSPA13, RAB11FIP3, PIN1, COX6B2, MT-CO1, WDR45B, DCN, MMAB, GCDH, MOCS1, DHRS7B, AARS2, PRDX6, CAPN2, TIMM22, PDHA2, ADSS2, MTUS1, SNPH, HTD2, ARAF, ARMCX3, TMBIM6, ACSF2, CHCHD10, EYA2, PTGR3, SFXN5, NOX4, UQCC4, OXNAD1, NEB, SLC25A13, DCAF8, TLR3, MRPL4, NADK2, MRPS5, TRMT10B, PYURF, DIP2A, CYP11B1, MRPL34, RB1CC1, LACTB2, ME1, ACSBG2, CDS2, SLC25A16, STPG1, ALDH6A1, ACOT9, LRRC10, COX17, TARDBP, CEBPZOS, SFN, CS, NDUFA12, GCAT, ATP5F1C, PACS2, LETM1, BDNF, POU5F1, DBT, MRPL54, TMEM205, FIS1, VPS13A, PRKAB2, CASP9, CARS2, GLYATL1B, P4HA1, IREB2, NSUN3, SOD2, CDK5, EFHD1, MAP2K1, IFI27, PDK3, TFDP2, PLD6, CCN6, SLC27A3, PTCD2, BCS1L, HEBP2, SLC25A48, ATP5MG, KYNU, ASPNAT, RPS6KB1, AMT, COX6A2, KCNJ11, CAPN10, UBL4B, MPG, APH1A, OXSM, C10orf67, NUDT8, FNIP1, PSEN2, CYP2D6, MRPL49, MTX1, ACADL, BBC3, MTG2, CSKMT, TOP3A, MT-CO3, HK1, NDUFB8, DMPK, NDUFAF1, GRHPR, SLC22A4, UCP1, JARID2, KANK2, AGPAT4, USP48, IFIT3, MTHFD2L, SLC25A11, ACSM6, AGTR1, DNAJC15, EPHX2, IMMT, CHDH, NGRN, G6PD, PRKCA, RAB38, PRELID2, COQ6, ANXA6, AGTPBP1, POLB, UBE2J2, TFAM, LMAN1, DUSP18, CIDEA, ME3, AIP, RSAD2, METTL4, MYG1, HRK, ETHE1, GABARAP, COQ5, SDS, LIG3, FEZ1, CPT1B, MRRF, ATAD1, MRPS23, DUT, L2HGDH, DDX21, COQ8A, GNE, CHCHD7, MRPS27, GLYCTK, MCL1, COXFA4L3, LETMD1, TP53, PDZD8, PPP2R1A, PHYKPL, QTRT2, GPS2, ADCK1, SPART, UQCC3, SUCLG1, KIFBP, HARS2, RAD51C, RFK, TEFM, USP15, MYEF2, PTEN, PPP1R13B, FDX2, PGR, TP53AIP1, MAN2A1, TOMM40, PPM1E, CABS1, PPTC7, PCK1, RELA, GGCT, SLC25A4, SPATA19, TRIM14, MT-ND5, SUCLG2, PDP1, NT5DC3, SIRT7, MTHFD1, TXNRD3, HSPA1B, SLC25A44, TMEM143, COX6C, SLIRP, SREBF1, SLC2A1, ATPAF1, MALSU1, CAVIN1, ATP5PO, UQCC1, SEPTIN4, RPUSD3, PRELID1, GLOD4, UQCRQ, CASP14, JUN, GSTK1, LPIN1, KCNJ8, TNFSF10, PCK2, BECN1, CA5A, MRPL43, TRAF3, MICALL2, PISD, MX2, PPM1K, ACAD10, POLR1G, HINT1, COQ3, ALDH3A2, PRKAA1, SLC25A35, GPN1, YWHAG, TCL1A, PLPBP, TIMM50, SPHK2, MFF, MGARP, MIMS1, HIF1A, SURF1, MRPL27, SGK1, RUMY1, ABCF2, DYNLL1, UQCRHL, SESN2, PDE2A, NT5DC2, OGT, MRM2, PRKAB1, NLN, DUSP21, CHCHD4, ATP5IF1, FKBP8, NRP1, CERT1, LYRM9, ADHFE1, ADPRS, MRPL20, NIT2, RB1, NOA1, LEPROT, HINT2, MT-ND2, GRSF1, WIPI1, TOMM40L, SLC39A8, GJA1, BRI3BP, TMLHE, SLC25A32, NDUFAF3, DHRS13, PRIMPOL, DHFR2, MRPS12, SCP2, PYCR1, PLA2G4B, OXCT2, MAPK10, NIPSNAP3B, NRF1, COQ4, NCOA2, TIMM17B, ACBD7, AK3, FPGS, TEX10, SQSTM1, NLRX1, CYC1, NDUFAF7, CRYAB, HSP90AA1, CYBB, ATG3, UQCRH, MPV17, RIGI, SCO2, MTX3, PTPN11, PPP1R15A, DNAJA3, SLC25A42, COX8A, TFRC, OSGEPL1, EXD2, AGPS, AK9, CYP1B1, ZNF205, TRMT10A, WWOX
Column: 12944_2024_2122_MOESM2_ESM.xlsx-Table_S1-Mitochondrial_Genes_n_2030

Genes (24): PLAU, FOS, SESN2, HBA2, EGR1, CTHRC1, CCL2, KRT17, FXYD3, FGR, PDGFRB, CA12, TCN1, BEX5, GEM, TNC, RAB3B, THY1, TMEM156, CTSK, COL6A2, COL6A1, PDGFA, MMP9
Column: 12944_2024_2122_MOESM2_ESM.xlsx-Table_S2-Carcinoma_Associated_Fibroblast_Up_Signatures_n_24_GSEA_MISHRA_CARCINOMA_ASSOCIATED_FIBROBLAST_UP

Genes (24): KRT7, MAN2B1, KRT8, SFRP2, MGST1, HGF, C1S, JUP, CD24, TCEAL1, KRT19, SPINT2, MFAP4, RARRES2, FTL, HSPA1A, MET, ID2, KRT14, BDNF, CTSA, KRT18, CD55, CAT
Column: 12944_2024_2122_MOESM2_ESM.xlsx-Table_S3-Carcinoma_Associated_Fibroblast_Down_Signatures_n_24_GSEA_MISHRA_CARCINOMA_ASSOCIATED_FIBROBLAST_DN

Genes (223): PKIB, CFHR1, MOXD1, TIE1, ID3, RARRES2, EML1, CXCL12, FYTTD1, ALPK2, COL6A1, FAP, AEBP1, PTGIS, GAS6, CAVIN1, DES, FZD7, BMP1, LRRC32, PAMR1, FBN1, SPOCK1, FPR1, FBLN2, NOTCH3, LRP1, COLEC12, TPM1, CDH5, CKAP4, DKK3, FILIP1L, PRELP, MLLT11, INHBA, PFKFB3, MCAM, ACTA2, TCF4, CLIP3, ALDH1A3, HSD17B6, SLIT2, HTRA1, GNG11, TGFBI, DAB2, PLAUR, LOXL1, C1R, PLAU, IGFLR1, GAS1, CD99, PTN, JUN, FBLN1, PDGFRA, COL6A2, PALLD, PPIC, ACTN1, VGLL4, PCOLCE, BST1, ACTG2, FGFR1, BAALC, EHF, PLPP2, COL3A1, MYL9, FRZB, LMCD1, CYP1B1, SPANXA1, ADNP, CD34, CLEC3B, LOXL2, MAF, COL1A1, PMEPA1, VWF, ADAM9, COL16A1, MFAP2, NNMT, IGFBP7, MMP11, TNC, SPON1, TEK, NBL1, RGS16, ELOA, FGF12, POSTN, SPARC, GSDME, HNMT, MMD, P4HA1, NRN1, SRGN, RGS5, KCNK2, LUM, ST7L, NAA11, COL5A2, IGFBP3, SIRT3, TNFRSF11B, ADAMTS1, TAGLN, KDELR3, ZEB1, CNN1, HIF1A, THY1, THBS2, DMRT2, ZNF521, COL1A2, EGLN3, PDGFRB, COL6A3, FN1, EMP3, EDNRA, MRC2, SMTN, PLOD1, CDH11, COPE, CTSE, SEMA3C, SELENOP, TMEM47, C1S, SERPINE1, LDB2, PECAM1, CDKN1A, SV2B, GJA1, PHLDB1, CALD1, AQP1, MYLK, PDGFRL, AKR1C1, COL18A1, TNFAIP6, SERPINF1, RPS6KC1, LTBP2, LOX, PMP22, LAMB1, ITGB5, THSD7A, APOA1, CRYAB, CCN2, FLII, MXRA5, VAV3, F2R, PSG5, MAP1B, CRISPLD2, SH3BP4, HOXA5, LTBP1, LGALS1, WDTC1, SERPINH1, SCG2, CNN3, MMP2, TM7SF3, ECM1, THBS1, ENPEP, PLTP, DENND4B, VCAN, GJB2, JAM3, NDUFAF3, IL6, CNN2, VIM, DDR2, DPYSL3, SERPING1, IGFBP4, CALU, SGCE, S1PR1, COL4A2, BASP1, TENM2, COL12A1, COL15A1, PLXND1, BGN, PRR16, CXCR4, CTSK, SCG5, PLAGL1, RAB31, COL4A1, G0S2, TIMP3, ISLR, PDPN, WWTR1, MARCKS
Column: 12944_2024_2122_MOESM2_ESM.xlsx-Table_S4-ECM_and_Collagen_Signatures_n_225_GSEA_ECM_and_collagens_MODULE_47

Genes (1022): IGF2, PCOLCE2, SERPINB3, CLCF1, PCSK6, BRINP2, TNFSF15, CLEC5A, SFRP5, ANGPT2, LGI4, CXCL6, COL1A1, CLEC4C, S100A1, IGFBP2, EFEMP1, CELA2A, VWCE, TLL2, TNFSF13B, FGF21, HRG, FGF14, S100A5, ADAM29, ANXA11, F7, COMP, WNT6, COL11A2, SNED1, S100A6, HABP2, FBLN1, LTBP1, FNDC8, IL36G, F2, MMP11, C1QTNF3, ANXA7, VEGFB, ADAMTS4, POSTN, MATN2, MFAP5, EFEMP2, DSPP, C1QTNF2, S100A2, SERPIND1, SFTPA1, FBLN7, TGFB2, OPTC, MEGF8, EGF, COL26A1, FGFBP3, CXCL9, VWF, ITIH6, WNT3A, IGFBP4, SERPINB13, HBEGF, INTS14, GDF2, WNT2, PXDNL, ADAMTSL5, WNT11, MEPE, HPSE, NCAN, PRG3, BMP7, INHA, CCN1, KNG1, MEGF6, MUCL1, SDC1, KY, LGALS13, IL17A, ADAMTS10, COL4A1, CCL17, FSTL3, ELN, TINAGL1, SEMA6B, WNT1, CPN2, WNT7A, VWA7, FBN1, FGF7, CX3CL1, HHIP, SPOCK3, ADAMTS2, MUC13, CTSH, P4HA1, S100G, NID2, ASPN, COL13A1, CTSG, HYAL3, AMELY, RELN, CST1, HCFC2, ANGPT4, FGF4, HAPLN2, ITIH2, C1QTNF1, SFRP4, IL5, C1QL1, MEGF10, INSL5, SERPINB11, TNFSF11, LAMC2, USH2A, CLC, GDF9, LGALSL, CRLF1, ADAM17, ANGPTL1, CPAMD8, IBSP, TIMP1, COL2A1, COL21A1, TNC, IL37, C1QL2, SULF1, ANXA2, ADAMTS9, CLEC19A, PAPPA, BTC, TSKU, MXRA5, TIMP2, FAM20C, PLOD1, ANXA6, ADAM10, ANGPTL3, SERPINA2, EMILIN1, MMP10, FBN2, COL12A1, SERPINE1, DMP1, LTB, SRPX, CCN2, FGF6, GPC6, GPC4, SEMA4A, PLXDC2, FLG, P4HA2, CXCL2, CELA3A, ELFN1, IFNA10, MMP14, VCAN, COL23A1, IFNA14, ADAMTS16, CCL20, VWA1, LAMA1, THBS4, HYAL1, ADIPOQ, CSPG4, KCP, HPSE2, TGFBI, LAMB1, COL6A2, COLEC10, AREG, CTSD, GPC3, SEMA5B, IFNA6, RSPO4, CRIM1, ANXA10, SERPINA10, IGFALS, SERPINA6, REG3G, CSF1, C1QTNF7, CFC1B, WNT3, PPBP, CCL25, CSF2, CCL13, C1QTNF6, C1QTNF5, CLEC18A, IL10, THBS1, CCL24, SERPINF1, ADAMTS6, ACAN, ADAM15, CST9, NRG2, IL1RN, OGN, SPON2, TNFSF14, AMH, CLEC14A, ITIH1, TGM1, SLIT2, MMP21, SEMA4D, P3H3, FGF18, MATN1, COL25A1, SERPINB4, IMPG2, CNTF, CFC1, MUC2, LTBP2, MFAP3, IFNA13, LGALS8, MMP7, GDF1, SERPINB9, BMP2, CHRD, GRIFIN, WNT7B, MDK, COL6A6, CCL21, C1QTNF9B, TECTA, HTRA1, PRELP, OGFOD1, PCSK5, COL6A3, PLOD3, CCL8, ZP2, FLG2, SMOC1, IL25, WNT5A, TNF, IFNA2, SEMA6C, PI3, GDF7, ADAM22, MUC5B, SERPINA3, CRNN, CLEC4M, CLEC12A, LAMB2, CELA2B, SERPINC1, TNFSF10, CST5, THPO, ITLN1, EMILIN3, ITIH4, CCL22, SHH, LAMC3, BDNF, CLEC6A, CILP2, GREM1, SERPINB5, MEP1B, SEMA3C, SEMA4F, WFIKKN1, SPOCK2, CTSB, ITIH3, CSTB, ZP3, LAMB3, PRSS3, CELA3B, LEFTY1, EGLN2, FGF9, SEMA3E, NTN5, TNFSF4, MMP15, CCBE1, WNT10B, XCL1, COL7A1, MFAP2, ADAMTS17, ELSPBP1, ANXA1, CD209, IGFBP3, AMBP, PLXNB2, MUC15, ELFN2, EREG, LAMA4, OGFOD2, HRNR, COL5A2, S100A16, EGLN3, COL27A1, MMP8, CLEC4E, ADAMTS20, COL8A2, GDF11, IL15, C1QC, FGF1, P3H1, SERPINA12, CST3, COL14A1, IHH, FBLN5, MEGF11, COL3A1, IGFBP5, CSF3, PLXNB3, CCL28, ADAMTS14, MMRN1, FRAS1, IFNA17, CTSF, LEFTY2, PF4V1, VWA5A, FGL1, GPC2, CCL26, BMPER, BMP4, IGFBP6, BMP10, INS-IGF2, COL24A1, C1QL4, MMP23B, INHBA, C1QTNF8, ADAMTSL3, ADAMTS8, S100A3, SEMA7A, REG3A, FBLN2, MFAP1, IL20, HMCN1, CXCL10, ADAM32, GH1, SFTPA2, LGALS4, CCN6, ITLN2, CST4, CRHBP, LTA, CRISPLD2, AGT, MMP1, COL9A2, PLG, VWDE, CLEC2L, COL8A1, CST7, GDF10, SEMA3F, FAM20B, ANXA13, COL28A1, CCL5, SERPINB8, IL22, OIT3, ZP1, SFTPC, IMPG1, SERPINI1, TNFAIP6, CRIPTO, VWC2, SEMA3A, ADAMTS3, NTN4, MMP20, MUC19, FGF3, SEMA3B, CHAD, PZP, S100A9, MUC4, PRG4, AMBN, SERPINE2, SCUBE2, SLPI, CLEC2D, HSPG2, GAS6, SRPX2, TGM4, HMSD, MATN3, ANGPT1, EYS, EMCN, MMP3, CST9L, SERPINI2, MUC7, MMP28, DCN, MUC17, MEP1A, MFAP4, IGFBP7, IL1A, CLEC1A, S100A13, IFNE, IL38, SEMA4G, PODNL1, BMP8B, WFIKKN2, CCL11, TGM6, ADAM8, FGFBP2, DMBT1, FGB, IL12A, IGSF10, GDF15, SULF2, CCL23, COL6A5, CTSL, SERPINB7, FGF11, TSPEAR, MUC6, INSL6, SDC4, PTN, FGF17, CCL4, SDC3, LMAN1, CDCP2, BRINP3, SPARCL1, SEMA4C, PRSS1, VIT, EGFL6, BMP3, TNR, WNT2B, AEBP1, C1QA, ELANE, LRG1, TGM7, PLAT, CSH1, BGLAP, BSPH1, SRGN, MATN4, VWA3B, MMP9, IL18, LAMC1, MMRN2, CTSE, VEGFD, BMP1, CLEC18B, FREM2, HGFAC, GDNF, FSTL1, ADAM2, FNDC7, S100P, S100Z, CLEC9A, ANXA8, CCL1, CCN5, NGLY1, LOXL3, PSPN, VWA5B1, CCL7, COL18A1, SERPINB10, GDF5, S100A8, LAMB4, IFNW1, SLIT1, IL36A, GPC1, CCL16, REG1A, PDGFA, CXCL13, CRLF3, ADAM7, MGP, LGALS1, FGF8, INTS6L, ADAMTS12, BMP6, SEMA4B, VWA3A, OTOG, MEGF9, CST2, CCN3, IL9, S100A14, TCHH, BGN, LEP, ADAMTS7, LMAN1L, CTSW, SERPINA11, FCN3, COL11A1, RPTN, EMID1, ADAM18, CLEC4D, CLEC4F, PLXNA1, BMP8A, SEMA3D, SERPINB12, CTSS, IL6, CLEC2A, SERPINB1, PF4, IFNB1, COL6A1, VEGFC, WNT16, ECM1, WNT5B, NTNG2, COL20A1, COL4A3, TPO, C1QB, HYAL4, PLXNC1, S100A7, WNT8B, CCL2, CST6, MMP24, SPP1, IL26, ANXA8L1, IL13, ADAM12, ISM2, IL17D, CST11, S100A4, CLEC4G, SVEP1, IFNG, ASTL, CLEC4A, FGF20, ADAM21, A2ML1, CST8, FGFBP1, PRSS2, LGALS9, PAPLN, CTSZ, CCL3L3, CCL15, SDC2, RSPO2, ANGPTL5, ECM2, NRG3, ADAMTSL1, MMP27, NRG1, NTF3, NDNF, NTN3, CLEC3B, MUC12, ANXA5, ADAMTS13, THBS2, COL15A1, GH2, SPON1, EDA, CTSV, FGF19, CTHRC1, CXCL1, IL3, IFNA7, VWA5B2, LGALS3, COL5A1, MUC1, SERPINA7, KAZALD1, WNT4, HMCN2, ITIH5, P4HA3, EPYC, VWA2, HAPLN4, CLEC18C, MUC22, MFGE8, CHADL, MST1, CCL3, ADAMTS19, MMP2, ADAMTS18, IL1B, SCUBE3, F13A1, AGRN, FN1, SEMA3G, OMD, COL4A2, CLEC3A, KERA, EPO, SPOCK1, FREM1, CCN4, INHBB, CRISPLD1, C1QL3, CSTA, TGM3, CSPG5, CILP, AMELX, THBS3, IL17C, S100A12, CXCL5, TLL1, TNFSF9, TIMP4, LGALS14, SERPING1, MUC20, IFNA16, IL24, CTSC, PLXNA4, MMP13, PLAU, NID1, IFNK, CXCL14, ADAMTS15, ADAMTS5, COL5A3, EDIL3, PRSS12, LGALS12, ADAM30, COLEC11, ADAM20, TINAG, CCL27, THSD4, HPX, SPAM1, FGG, CTSK, CHRDL1, LGI3, ANXA4, TGM5, NELL2, IL23A, GDF3, ADAMTSL2, MBL2, IL36B, CLEC1B, SBSPON, ARTN, HAPLN1, SFRP2, TGM2, OSM, PRG2, LGI2, PLXNB1, IL17F, LGALS16, ADAMTSL4, IFNA8, MUC3A, IL2, CSH2, ANXA3, COL4A6, CSTL1, IL11, MMP26, FCN2, C17orf58, INHBC, SERPINE3, FLT3LG, NGF, EPGN, FAM20A, A2M, F10, MUC5AC, BMP5, BCAN, COLEC12, CBLN4, SEMA5A, IL17B, CTSA, SLIT3, SPARC, CTSO, ANGPTL7, GLDN, FGA, LOX, ABI3BP, KITLG, LGALS9B, PDGFB, MUC21, TNN, F12, LOXL1, TNXB, COL1A2, COL16A1, TGFB1, TNFSF18, PODN, CXCL11, CCL14, ADAM33, ANGPTL4, CLEC10A, PDGFD, CLEC11A, ESM1, IGFBPL1, EGFL7, PARM1, FGF2, LGI1, MSTN, PRL, LIF, WNT10A, IFNA5, CCL4L2, SERPINA4, IGFBP1, PIK3IP1, FMOD, ANGPTL2, LGALS2, LAMA2, F13B, IL16, MMP25, EGFLAM, SEMA6D, INHBE, ANGPTL6, PLXNA2, MMP17, TNFSF13, SCUBE1, SERPINF2, NRG4, FGF5, NYX, SFTPB, REG4, IFNA4, REG1B, GPC5, ADAMDEC1, RSPO1, OVGP1, LTBP3, TECTB, MUC16, SFTA2, COL9A1, CLEC17A, CLEC7A, POMZP3, PDGFC, COLQ, ZFP91, NRTN, LOXL4, NODAL, SFRP1, WNT8A, C1QTNF4, C1QTNF9, FASLG, CBLN3, TMPRSS15, MMP16, P4HTM, EMILIN2, GDF6, VWC2L, COL19A1, LGALS9C, HCFC1, SMOC2, FGF10, FGF16, S100A11, CELA1, COL4A4, FRZB, IFNA1, IL12B, DHH, NTNG1, LUM, OPRPN, NTF4, LAMA5, IL19, FGL2, IL34, CXCL8, CXCL12, EGFL8, FCN1, COCH, NPNT, INSL3, ADAM23, EGLN1, VTN, RSPO3, CCL19, LPA, COL22A1, MMP12, FGF22, COL10A1, SERPINB2, SEMA6A, WNT9A, HAPLN3, PAPPA2, HGF, TIMP3, CCL18, MASP2, HTRA3, HYAL2, FGF13, SERPINB6, CLEC12B, S100A7A, TGFA, PLOD2, FNDC1, FREM3, S100A10, CHRDL2, PAMR1, WIF1, CBLN2, ADAM28, SFTPD, ST14, TCHHL1, NELL1, PLXND1, LGALS7, ZPLD1, IGF1, CBLN1, OTOL1, ZP4, F9, NTN1, ISM1, MASP1, MMP19, LAMA3, CRELD1, PGF, IL7, TNFSF8, IL4, ADAM19, TGFB3, ANOS1, CRELD2, FST, ANXA9, PLXNA3, PXDN, TNFSF12, BMP15, LTBP4, DPT, FBN3, EBI3, CXCL3, WNT9B, CTF1, SERPINA9, ADAM9, P3H2, LOXL2, COL17A1, VEGFA, SERPINA1, INS, ADAM11, SERPINA5, COL9A3, HTRA4, ADAMTS1, IFNA21, S100B, SERPINH1, IL36RN, CSHL1, FGF23, COL4A5, PCOLCE, XCL2, FGF12, PLXDC1, CD109, CLEC2B
Column: 12944_2024_2122_MOESM2_ESM.xlsx-Table_S5-Matrisome_Signature_n_1026_GSEA_NABA_MATRISOME

Paper: PMC11077862 (part 1 of 4)
